Paper: PMC8430559
Source: Rummagene, which extracts columns of genes from supplementary tables. Genes are given as human symbols even where the study used another organism, and not in the table's order.

Column: ijms-22-09316.nxml--Nomenclature
Caption: (HSP110/HSPH, HSP90/HSPC, HSP70/HSPA, HSP60/Cpn and HSP47/DNAJ) and the small HSP (HSP27/HSPB1 and αβ-crystallin/HSPB5) [12] (**Table 1**)  HSP nomenclature and localizationHSPB1HSPB5HSPCHSPA1ADNAJHSPD1DNAKFetuin-A
Genes (5): HSPA1A, HSPB1, HSPD1, PSMA7, CRYAB
